Source: Rummagene, which extracts columns of genes from supplementary tables. Genes are given as human symbols even where the study used another organism, and not in the table's order.

Genes (21): ADH5, ANG, ASCL1, BIN1, CDKN2A, DBH, DLX5, EDNRA, ID3, LEF1, MSX1, NEUROG2, NGF, NOTCH1, POU4F1, RET, SLIT2, SNAI2, SOX2, STAT3, WNT1
Column: oncotarget-06-8760.nxml--Gene_Symbol
Caption: progenitor-like, migratory neural crest cell features. We performed microarray-based gene expression profiling and identified 30**1**  TRPM7 shRNA impairs progenitor-status and tumorigenicity of neuroblastic SH-SY5Y neuroblastoma cells on the gene expression levelSelection of up and down regulated genes in SH-SY5Y TRPM7 shRNA cells (Figure 5B & 5C) that are known to control neural crest differentiation (Diff), migration (Migr) and/or neuroblastoma progression (NB). + positively associated, – negatively associated. (–) or (+) associated with migration or cancer progression, but no direct link with neural crest development or neuroblastoma progressionADH5ANGASCL1CCl2DBHEDNRAID3NEUROG2NOTCH1RETSNAI2STAT3WNT1BIN1CDKN2ADLX5LEF1MSX1NGFPOU4F1SOX2SLIT2TIAM

Paper: PMC4496182
